Paper: PMC12772612
Gene lists read by software from the paper's tables and supplementary files (Rummagene). Names were converted to human gene symbols, whatever the organism studied; row order is not kept.

Column: jmg-63-1.nxml-Table_1-Cancer_susceptibility_gene
Genes (13): MSH2 PMS2 RAD51C MSH6 MLH1 CHEK2 RAD51D BRCA2 PALB2 BARD1 BRCA1 ATM BRIP1
